Source: Rummagene, which extracts columns of genes from supplementary tables. Genes are given as human symbols even where the study used another organism, and not in the table's order.

Genes (1343): MFGE8, CTSZ, GMPPB, RHOA, KNG1, SNX17, NUCB1, TIMCC, FBXO39, TMEM59, LRRC39, H2AJ, CHRM2, ALDH9A1, REXO5, TPPP2, MT-CO3, A2M, MDH2, FAM187A, RAD23A, PRMT5, VCP, WDR1, CLTC, TMEM190, PSMB2, GNB1, ABRACL, EPCAM, FAM3C, ECHS1, ERP44, FABP3, KRT19, CA2, DDB1, KRT17, ACTA1, AKAP3, AMBP, CLIC1, ACAT1, CKB, ERICH2, A1BG, DHDH, SRPRA, PSMA3, GNG12, ACSBG1, ALDH1A1, FDXR, MNS1, NMNAT2, AP2B1, H2AC20, CYC1, RSPH3, PLA2G15, RAE1, TAGLN2, NDUFV3, PDP1, PRIMPOL, LGALS3BP, SEC13, FKBP1A, GLUD1, MYL9, LGALS4, PLBD1, GUCY2D, TCP1, CFL1, NHERF1, NDUFB5, TRAPPC5, LHPP, BANF2, CSN1S1, NAGA, CPE, CUTA, B4GALT1, GALNT6, ATP6V1E2, PSME2, APOA1, SLC1A1, PSMA2, HAGH, ETFDH, ARL3, EEF1B2, NMRAL1, RTCB, PHGDH, VDAC3, CTSK, MIF, PRKAR1A, ANXA5, NECAP1, PRCP, HMGB4, HEBP1, CTSD, SYNJ2BP, CALU, CCDC42, CTSV, ACE, IDH3A, PTPA, COL1A1, EEF1D, ARSK, MDH1, PRPSAP2, PPM1B, ERAP2, NDUFA11, XYLT2, GNPDA1, UQCRB, HIBCH, ARHGDIB, DHRS11, TBCB, TRAPPC1, L2HGDH, CD14, AWAT1, PPT2, UQCR10, GDI2, NOP56, PLS1, RIBC2, TPI1, LPO, COX6A1, TUBA1C, GK5, PPIL6, DNAL1, TMEM205, TBCE, HSDL2, DPYSL2, SLC25A22, NDUFV1, PFN3, SLC25A31, ABHD17C, TUBA8, CLN5, RENBP, VNN1, DCTN3, ACHE, TUBB4A, ATP5F1C, RAB4A, PSMA4, ATP5PF, SPMIP8, GNS, EIF6, CAPG, PSMG1, TSSK1B, KRT75, GBA1, MECR, TIMP1, RAP1B, COX6C, CPPED1, ALDH7A1, GARIN2, PFN1, PPP2CA, ATP5MK, NDUFA6, NAPA, HSPH1, P4HB, NEU1, BTBD16, ADRA1A, VPS35, DDAH2, DDIT4, YWHAH, PFN2, NTMT1, MORN3, APEH, SDF4, NDUFB7, SPESP1, ADM, NDUFAB1, SH3GL1, QPCT, C4A, SLC25A4, DNAJC5, SELENOF, SYNGR4, IGFBP6, MUC15, SLC30A3, DCTN2, FGA, SLC25A35, UBE2D2, PRPSAP1, INPP1, ARF3, LELP1, BCAM, SAR1A, SPATA18, PGLS, OGDH, RANGRF, G6PC3, SERPINF2, IGF2R, CSNK1G1, UBC, GNAT3, PLAU, PDZD9, SPATA31F3, VAMP3, VEGFA, NDUFB11, JUP, COX16, SKIC8, LYPLA1, OSTF1, PLS3, ENOPH1, SPATA19, PC, RNF126, HIKESHI, GGH, ACTR1B, ACTL9, COX4I1, PDZK1, PRDX6, UCHL1, PSAP, SDR39U1, TPP2, TEKT4, DNAJA2, H2AZ2, METTL9, CNP, LBP, DRC7, PROS1, SIRPA, EDN2, SLC2A3, RSPH9, FTH1, SGTA, TEKT2, HSP90AA1, TEKTL1, VRK3, IGFBP3, PRNP, PHB2, NMB, SAA1, SFN, S100A14, CCT7, FAM234A, CFAP126, ATP6V0A1, RAB8B, CCDC126, EHD1, BHMT, ROPN1L, H3-5, TEX29, VPS25, RPS5, KRT7, CLU, INSL6, PLD3, TUBA1A, ETF1, CFAP20, ADPRS, SEMA4A, NDUFB4, VWA1, SMPD1, DNAJC11, IQCF1, PSMB4, RAC1, LONP1, UBE2S, PSMA5, TKFC, TMEM65, NLRP3, SIL1, NDUFC2, CSNK2A2, APOA4, ANXA6, PSMC6, CD81, PPP1CA, S100A16, ATP1A2, ISYNA1, PDXK, MICALL1, KRT5, PSME4, PSMA7, IDH2, SLC44A2, UBE2D3, GALE, LYZL1, TPK1, LIN7C, PLA2G3, OPA3, BANF1, COPS3, ADORA3, F2, CSN2, PNP, ATAD1, FNDC8, IGFBP4, COX5B, RHOB, TUBB, CES4A, TEKT1, SPACA5, GPD2, WARS1, ARPC1A, GDE1, CCDC63, TGFB2, DCXR, S100B, PSMB3, AK2, GGTA1, CFH, ATP5F1B, ACTA2, CPT1B, GNPTG, OGN, ACTG1, HSPA13, PLET1, NFKBIZ, SERPINB6, PSMD2, NAPB, INTU, GNAT1, TFAM, RAB13, LETM1, LRRC51, ANGEL2, BPNT2, UQCR11, HSPB6, RAB5A, KGD4, OPLAH, PLCD4, PCSK1, SPMIP9, EZR, COX7A2, CCDC83, ABHD10, PSMB5, COL11A1, CD46, CYLC1, KCNAB1, GNA14, NAP1L1, FAM228B, ENO1, RPS8, C2, ADH5, CSNK2B, DHRS7B, GNPDA2, GAPDHS, PYURF, NAPG, SERPINF1, PSME1, UBE2B, PTGDS, CPQ, HTRA1, MARS2, TLR4, HDHD2, XYLB, ATP5ME, ITIH1, TRAPPC13, HBB, TGFBI, OAT, PFDN5, GLT8D1, RPL7, TRIM45, SIRT5, PDHB, NDUFA2, HSPB9, FABP5, TRAPPC2, MTHFD1L, TPT1, IDH3B, TMEM14C, CEP44, STOML2, PCBP1, TFPI2, STK33, NME2, FIS1, ACO1, DRC4, NDUFA5, MT-CO1, ARF4, PMPCA, DNAJC5B, HSPA1A, CCT3, COPS6, DNPEP, PSMD6, C6, ACP3, MT-CO2, NDRG3, DLST, PSMD4, SCCPDH, RMDN2, ATP1B3, PCMT1, PGS1, CBY2, EEF1A2, LTF, MANBA, NELL2, DYNLT1, SCN2A, PDGFRL, GK, DNAJB4, HSP90AB1, UQCRH, ACADVL, CLIC4, MEMO1, PPP1CC, ATP6AP2, MROH1, HPX, CHCHD3, FDPS, GID8, MYO1C, ATP6V1H, PLD2, PARL, F12, SEPTIN7, F5, ETFA, MYL6, ANGPTL4, OLFML3, LTBP2, PPP2CB, PSMD8, FAM162A, AHSG, GGT6, ETFB, CLPB, GLB1, AOX1, TUBB3, LYPD4, ASPH, FXR1, ACACA, TSN, UBXN4, LDHA, PDIA4, BCS1L, BTD, MAOA, SERINC2, ATP6V1E1, VIL1, BABAM1, RPL12, ACTN1, AQP2, ATP6V1D, PSMB6, HSPE1, UBXN6, APOC3, SPMIP6, RAB11B, ACADS, AKR1B1, PTN, GLCE, PPIF, DDI1, EXT2, GALK1, LAP3, ALDOB, SMS, PEBP1, CETN1, PSMC2, CDH1, PPP3R2, COX6B2, CNDP2, ABHD16A, ATP6V1C1, LGMN, GPR161, APOA2, CDC37, RHOC, AP1M1, USP14, PRPS1, TKTL1, EFCAB3, ACTN4, TOR2A, PPP1R2, PDPR, EEF1G, FST, VAMP2, PLSCR2, ARFGEF1, DNAJC19, COPS4, DCTN6, DDRGK1, GLMP, MORN2, RLBP1, LYZL4, SPEM1, CD47, GMPR2, YWHAG, GDPGP1, TADA3, ADAM10, ARL4A, CCIN, NDUFS2, NDUFA12, CCL2, CST9, ALPL, BMP3, HSPA9, DCK, ATP5PO, PDHX, ENPP3, HINT1, ATP6V0A2, ATP6V1B2, UBTD2, PCCB, DNAJC3, MMUT, PPT1, H3-3A, ACAA2, RARRES2, HSPA8, NDUFV2, DPH3, ACTR3, ODAD3, VAPB, NDUFA13, ARL2, PFKM, BOLA1, PDGFA, MICU1, EIF4A1, CXCL16, IVD, ARF1, BPGM, RPS27A, SLC25A6, TSPAN1, ZC2HC1B, SEMA3C, GOT1, GPX3, EIF5A, CFAP144, TRIP12, GNA11, CFB, SDHC, SEPHS1, KRT79, GET4, ALB, GNPAT, TBC1D31, FADD, S100A8, HPSE, H2BC15, PFKL, GRPEL1, CTSS, TRAPPC6B, FADS2, CTH, SNRPD1, UBTD1, CAPNS1, CD9, SPACA3, MPI, ABHD14B, IRF3, NPPC, PGLYRP1, OXSM, RDX, CIB1, NDUFS4, RBP4, ATP6AP1, UQCRFS1, PHTF1, RAB8A, CRELD2, FSCB, CALR, ADAM2, SH3GLB1, CBR4, PRKACB, DRC2, SMPDL3A, KRT10, PDCD5, MACROD1, DYNLL2, SOD1, HP, TEKT3, CAP1, PSMB1, ZDHHC20, CFD, ACP2, CAPN1, VDAC2, YWHAB, ART5, OXR1, ITGB2, SORD, HPRT1, B4GAT1, AFG3L2, ARHGDIA, AHCY, UBE2D1, YPEL2, NDUFA8, PGM1, SDHB, PRXL2B, MKNK1, PRKCSH, TOMM40, NECTIN4, SSNA1, GART, PAOX, HTRA2, HSPB1, MTCH2, FAM81B, PIGR, CCN2, ISOC1, PLOD1, TCN2, DNASE2, GNAT2, MFAP4, IQCF5, MT-ATP8, PSMD9, SDHA, NDUFAF3, AZGP1, IMMP2L, ATP6V1A, ACTR2, ADPRH, DDT, RAB11A, CAST, CLSTN3, ATP5PD, PARK7, ABHD11, PMPCB, DRC10, RAB1B, DNM2, RAB15, GSTP1, CCT6B, SEPTIN10, SERPINA1, C3, CIAPIN1, PPP1R15A, NSFL1C, NDUFS1, TTR, MSN, HYAL2, ATP2B4, ANKRD1, CDC50A, HSPA2, ARPC3, PGRMC1, LTA4H, TCAF2, HINT3, UBE2V1, NASP, BDH1, PBXIP1, NXN, ARPC2, MAN2B1, RAP1A, MORN5, ROPN1, RPL4, ACTB, DSC2, RNASE6, CFAP206, ARL1, ALCAM, IGFBP5, NDUFS7, DMAC2L, ATIC, PYGL, NPC2, GPI, SPACA1, LDHAL6B, NDUFS3, MT-ATP6, FOLR1, ATP5MF, UQCRC2, FBXW9, DBI, IMPA1, TEKT5, LALBA, CYB5R1, GPX4, PTGES3, LMAN2L, NDUFA9, APRT, PSEN1, RAB21, APOE, NDUFS8, CHGB, NUP93, DARS1, ENDOU, AP1M2, SCAMP3, HSPD1, RAC2, TPRG1L, SPACA4, SARAF, NDUFS5, NDUFB3, CDC42, GALNT1, GNAS, PLA2G7, CD44, COX5A, PDHA1, CBR1, UBE2L3, LMCD1, SERPINA5, UBE2N, ABHD17A, MRPL52, TOMM20, ERP29, B4GALT3, GRP, POLR3A, ANXA1, PSMG2, PROCA1, SH3BGRL3, LRRC41, DYNLL1, SAA4, ITM2B, PGAM2, MYO10, ENPP2, H2AZ1, TMCO2, TFF3, TMEM11, IFI30, BPIFA1, PSMD13, ESD, HIBADH, SLC25A41, GOT2, RPLP1, SUCLG2, SUCLA2, LIN7A, GNB2, KCNK1, PPP4C, LYST, PREP, CHID1, KCMF1, ODF2, VAPA, RPIA, CLEC3B, CTSC, SARS2, TPP1, ATP5F1A, HEXA, PISD, CCT8, GPD1, PDXDC1, SELENOP, SCIN, XPNPEP1, SOD2, PGAM1, CTSL, ACTC1, HPD, ANXA4, PFDN2, MTX1, F11R, NDUFB1, RPRM, RPLP0, SLC25A1, RPLP2, NDUFA7, TPST2, RPL15, OS9, SLC2A5, SLC34A2, SLC25A19, PGK1, MMP2, ATP1A1, ENTPD1, GLUL, DYNLRB2, ADRM1, TBCD, PRKACA, RAP1GDS1, CSE1L, SLC25A11, YWHAZ, SBSPON, ANO4, ODF1, TF, SPP1, ALDH4A1, PSMD12, NDUFB10, TOLLIP, NIF3L1, CYLC2, DPY30, APP, SLC25A5, PYY, CHCHD6, MINDY3, TRAPPC4, GSTM1, THBS4, GFPT2, ISOC2, CPB1, CSNK1A1, IDH3G, LZTFL1, B2M, PM20D1, DNAI7, NUDC, PPP2R5E, MESD, KPNA6, PROZ, SPATA45, WDR77, RP1, PAM, TRAPPC11, PSMB7, VBP1, FUCA1, MT-ND5, DAG1, EIF3B, PSMA1, TXNRD1, RALYL, IL2RA, UBB, ATP6V1G1, HK1, APOH, SAXO4, ATP6V0D1, ATP5PB, EDA, COX6B1, TNS4, EIF3E, ACTR10, IL12B, UCHL3, CSNK2A1, ROMO1, ACTL7B, CDO1, PPIB, ZNRF1, CST3, HSPA1L, CBLN3, CTDNEP1, UBE2M, TIMP2, TMEM245, CSNK1G3, DDHD1, NT5E, ZNF474, LDHB, DNAJA1, TXN, QPCTL, RNASE4, WASL, ACOT9, PSMD7, ZNF692, GNAI1, NUBP2, MYO1D, MET, SKP1, PPIA, PDCL2, HADHB, PRDX4, SRR, TIMM21, RAN, H2BC12, UGP2, PDIA5, DSE, MCM8, TMEM38B, CIMAP1C, CAND1, BASP1, MLF1, PRDX1, RAP2C, GOT1L1, RPN2, DEFB119, GALM, NDUFS6, IGF1, BPIFB1, UFM1, USP4, PSMD11, SPINK6, FBXO7, PPP1CB, STX7, ALDH2, KRT72, DUSP18, ACTG2, ASRGL1, ATP6V1F, GARIN5A, GNAO1, IGF2, YWHAE, SENP7, GC, RHCG, SLC16A1, UBA1, ST14, MIA, PLBD2, CYCS, PPA1, ACTRT2, UCHL5, DNASE1L1, PTPRF, IRGC, TALDO1, DPP4, PPME1, MYH7, TIMM50, BFSP2, GSTA2, NOA1, BLVRB, EFNA1, PABPC1, CNTN1, NDUFA3, PTGR2, APOO, RIDA, ENPP4, ACO2, FGG, LRRC23, SCGN, SULT1A1, PITPNA, NIT2, LYZL6, RIIAD1, CXADR, CCT2, DSTN, CPTP, SAMM50, GAMT, ATP5MG, AP2A2, FURIN, MRI1, EIF4A2, C1QBP, ORM1, CCDC39, ATP5IF1, GLIPR1L1, NDUFAF2, RAD23B, FHL5, STIP1, PRM1, BAG5, PSMC4, CLXN, CLGN, MLLT11, FBP1, VWA7, HDDC2, WARS2, IDH1, NAXD, AK3, ACP6, ACADM, GSN, PPM1A, NIT1, USP20, PRSS58, UQCRC1, NUTF2, VIP, LOXL4, FKBP4, ACVR1, CCT4, TSPAN8, NAXE, ACTL7A, AAK1, REXO2, CIMAP1A, RPS10, PRDX5, NME7, ANXA2, SUCLG1, PRSS37, DNAI1, CISD1, HSPA1B, CTSH, DRC1, TUBB4B, NDUFB6, PRDX2, EXOC3, PSMD5, MYCBP, RNASE10, YOD1, NGF, HSP90B1, ACYP1, HINT2, PHPT1, SLC25A3, PRUNE1, SNTN, HSD17B10, NDUFB8, CLPP, LIPE, RARS1, LACTB, CTSB, SFXN4, UQCRQ, TEK, FBLN5, CPT2, RAB7A, PGP, MIX23, FYTTD1, PDIA3, RNASE1, ACLY, BMP4, SUGT1, PRM2, PRKAR2A, CEL, MDH1B, PSEN2, HSBP1, PSMF1, FASN, TUBB6, KYAT3, ATOX1, PSMD3, SERPINC1, PYCR3, PPP1R7, HACE1, GCSH, FTL, GGPS1, ADPGK, DHRS4, AK1, TKT, CAPZA1, CS, LCMT1, RPL6, UBE2V2, BPNT1, SPATA6, TARS1, THOP1, RANBP1, ENO3, PLG, GLRX, EEF2, FNTA, CTSA, SLC25A40, UBA52, CAPZB, TCEANC2, PHB1, MAP1LC3A, HSPA5, ARL8B, ADCY7, C9, PDE6D, SPMIP10, CYB5R3, GIPC2, BPI, UQCC3, ITIH4, WBP2NL, EEF1A1, CAB39, SERPINB1, NDUFA10, ARSA, SAR1B, YWHAQ, CRYZ, CSN3, CNPY3, EIF3M, NDUFB9, PSMA6, DYDC1, FKBP2, PTGR1, PPP2R1A, FAM177A1, COTL1, AASS, ABCG2, STPG1, NNT, VPS28, ATP5F1D, GDI1, MMAB, CCT6A, PSMC5, ENPEP, QDPR, GAPDH, GAA, TUBB2B, CDH13, SUMF1, PROK2, GSTA1, APMAP, PLCZ1, ARRDC5, LYRM4, ASAH1, GPC1, DRC9, FUNDC2, IST1, UBE2K, C1GALT1C1
Column: 41598_2020_71015_MOESM1_ESM.xlsx-Supp_Table1-Unnamed_1
Caption: Using MudPIT, we identified **1**  Supplementary Table 1

Genes (9): ATP5F1B, TIMP2, SPESP1, GAPDHS, GSN, SPP1, CLU, PRDX5, GPI
Column: 41598_2020_Article_71015.nxml--Gene
Caption: Using MudPIT, we identified **1**  Functional attributes of proteins identified by multidimensional protein identification technology (MudPIT) in the bovine seminal plasmaSPADH1CLUSPP1TIMP2SRNGSNGAPDHSTUBB4BTUBB4ATUBB5TUBB2BATP5F1BPRDX5CALMSPESP1SCGB1DGPI

Paper: PMC7474054
